Source: Rummagene, which extracts columns of genes from supplementary tables. Genes are given as human symbols even where the study used another organism, and not in the table's order.

Genes (176): ACACA, ACLY, ACSL4, ACTB, ADAM10, ADAM9, AHNAK, AHR, ALDH1L1, ALKBH3, APAF1, ARHGEF2, ASCC3, ASNS, ATM, ATP2A2, AXIN1, BAD, BAIAP2L1, BCL3, BEX2, BIN1, BMPR2, BTG2, CAV1, CBL, CBX7, CDCA4, CDKN2B, CEMIP2, CES2, CIRBP, CREB1, CRK, CSNK2A2, CTNNBIP1, CXADR, CYP1B1, DEFB1, DIABLO, DKK1, DLGAP5, DNAJB2, DUSP19, DVL2, ECT2, EIF1, EIF4EBP1, ENAH, ETS1, FASN, FBXL15, FBXO32, FBXO4, FDFT1, FHL2, FKBP5, FLOT1, FOXO3, G6PD, GNA15, GPS2, HES6, HIF1A, HIPK2, HK2, HMGCR, HNRNPA1, HNRNPA2B1, HNRNPH2, HNRNPK, HOXB7, HSP90AA1, HSPA5, IDH2, IL10, IL17RD, IL6ST, IPO7, IRS1, ITGAV, ITGB1, KCTD12, KIF20A, KLF2, KMT2E, KRAS, KRT10, LDHA, LEP, LIG1, LILRB1, LPAR2, MAD1L1, MAP2K4, MED19, MGMT, MIER1, MSH3, MSLN, MTAP, NAA10, NDUFAF2, NFIB, NFKBIB, NGF, NQO1, NRP1, NTF3, OAS3, OGA, OGFR, OGT, PAFAH1B1, PAK1, PCK2, PCLAF, PDCD4, PHF1, PIK3C2A, PIK3R1, PIP4K2B, PLAAT4, PLOD2, PNPT1, POLD4, PRMT1, PSMC2, PTEN, PTPN11, RAB8B, RAD21, RAD23A, RAP1GAP, RASSF1, RB1, RBCK1, RNF41, RPS6KB1, SCD, SDCBP, SLC25A42, SLC3A2, SMAD5, SMARCB1, SON, SP110, SPAST, SRC, SREBF1, SRSF2, SSTR2, STAP2, STARD13, SULT2B1, SUZ12, TADA3, TCP1, TFPI, TFRC, TNFSF14, TNFSF15, TOPBP1, TPD52L1, TRIB2, TRIM39, TSPO, TUBB3, TXNIP, UBE2D3, UBIAD1, UGCG, VPS28, XBP1, YES1, ZMIZ1
Column: pone.0178865.s015.xlsx-CELL_PROLIF_shPTEN_EXC_DEGs-2000-2016_QIAGEN_All_rights_reserved
Caption: proliferation of tumor cell lines (3/178) and Migration of tumour cell lines (4/81). See **S11 File**  List of exclusive DEGs that enrich Cell proliferation and Migration Biofunctions of tumour cell lines in BEAS-shPTEN cells.(XLSX)  Click here for additional data file

Genes (81): ACSL4, ADAM10, ADAM9, AHR, AKAP11, ARFGEF1, ASNS, BANP, BMPR2, CAV1, CD47, CKLF, CRK, CTSH, DCBLD2, DVL2, ECT2, EIF2AK2, ENAH, ETS1, FAT1, FBXO4, FER, FHL2, FNBP1L, FOXO3, GNAI3, HAX1, HES6, HIF1A, HNRNPA2B1, HNRNPK, HSP90AA1, IPO7, IRS1, ITGAV, ITGB1, KRAS, LEP, LMCD1, LPAR1, LPAR2, MAD1L1, MSN, MYH10, NGF, NRP1, NTF3, ORAI1, PAK1, PAK2, PDCD4, PIK3C2A, PIK3R1, PKN1, PPM1F, PRKCZ, PRMT1, PTEN, PTP4A2, PTPN11, RAP1GAP, RASA1, RASSF1, RNF41, S100A9, SDCBP, SEMA4D, SLC12A2, SMARCB1, SOCS4, SRC, SUZ12, TCAF1, TCAF2, TFPI, TIMP1, TPD52L1, USP9X, VPS28, WDR26
Column: pone.0178865.s015.xlsx-MIGRATION_shPTEN_EXC_DEGs-2000-2016_QIAGEN_All_rights_reserved

Genes (1235): ABCA1, ABCE1, ABHD14B, ACACA, ACADM, ACADS, ACKR1, ACLY, ACOT11, ACOT4, ACSL3, ACSL4, ACTB, ADAM10, ADAM9, ADAP1, ADCK2, ADCK5, ADGRA3, ADGRG6, ADGRL2, ADM2, ADNP, ADPRS, ADRM1, AFF4, AGBL5, AGL, AGO2, AGPS, AHCTF1, AHNAK, AHR, AIP, AIRE, AKAP11, AKNA, AKR1D1, AKR7A2, AKR7A3, ALDH1L1, ALDH2, ALKBH3, ALPP, ANAPC1, ANAPC10, ANAPC11, ANAPC4, ANKRD17, ANKRD30B, ANKRD50, ANKRD54, ANLN, ANO6, AOX1, AP1G1, AP3D1, AP4E1, AP5S1, APAF1, APBA3, APPBP2, ARFGEF1, ARHGAP11B, ARHGAP22, ARHGEF19, ARHGEF2, ARHGEF5, ARID5B, ARL6IP4, ARMCX6, ASB13, ASB8, ASCC2, ASCC3, ASCL2, ASNS, ASPM, ASPSCR1, ASS1, ASXL2, ATF4, ATG101, ATM, ATP2A2, ATP2C1, ATP6V0B, ATP6V1C1, ATP6V1E2, ATRAID, AUNIP, AUP1, AXIN1, BAD, BAIAP2, BAIAP2L1, BANP, BAZ1A, BCAS4, BCDIN3D, BCL2L13, BCL3, BEX2, BIN1, BIRC3, BLOC1S6, BLVRB, BLZF1, BMPR2, BNIP1, BNIP2, BOD1, BRMS1L, BRPF1, BTAF1, BTBD6, BTG2, C18orf54, C19orf33, C1QTNF1, C1orf35, C1orf53, C1orf74, C2CD5, C8orf33, CALM1, CAMSAP2, CAND1, CANX, CAPRIN1, CARHSP1, CARS1, CATSPER2, CAV1, CBFB, CBL, CBS, CBX3, CBX4, CBX7, CBY1, CCBE1, CCDC14, CCDC174, CCDC24, CCDC34, CCDC50, CCDC51, CCDC77, CCDC90B, CCDC92, CCNA1, CCNB1IP1, CCNQ, CCR6, CCSER2, CCT6A, CD47, CDAN1, CDC123, CDC42EP1, CDC45, CDC50A, CDCA4, CDKN2B, CDPF1, CEMIP2, CENPF, CENPM, CENPT, CEP15, CEP19, CEP192, CEP350, CERT1, CES2, CFAP119, CFAP300, CFAP418, CFAP68, CFAP74, CFDP1, CGRRF1, CHAC1, CHAF1B, CHCHD5, CHD9, CHIC2, CHKB, CHLSN, CHRNA5, CIAO3, CIART, CIRBP, CKAP5, CKLF, CLDN12, CLIC3, CLPP, CMKLR2, CNOT6, COA8, COMMD7, COMTD1, COQ5, COQ6, COX11, COX4I1, COXFA4L2, COXFA4L3, CPD, CPLANE2, CRABP2, CRB3, CRCP, CREB1, CRIM1, CRK, CRYL1, CSF2RA, CSNK2A2, CSRP1, CSTF3, CTH, CTNNBIP1, CTSH, CXADR, CYB5D2, CYP1B1, CYSTM1, DAPP1, DBNDD2, DCBLD2, DCP2, DCTPP1, DDRGK1, DDX3X, DDX46, DDX51, DEF8, DEFB1, DELE1, DENND1A, DENND2D, DENND4C, DENND5B, DENND6A, DENR, DEPDC1, DGCR6, DGKQ, DHCR7, DHDH, DHRS3, DHX29, DHX36, DHX58, DHX9, DIABLO, DICER1, DKK1, DLAT, DLGAP5, DLK2, DMAP1, DMC1, DNAJA1, DNAJB2, DNAJC13, DNAJC17, DNAJC28, DNAL4, DNM1L, DPH5, DPM2, DPP8, DPY19L1, DTNBP1, DTWD2, DUS1L, DUSP12, DUSP14, DUSP19, DUSP22, DUSP3, DVL2, DXO, DYNC2I2, DYNLT1, DYNLT2B, DYRK2, DYRK4, ECI1, ECT2, EDEM2, EDF1, EEF1G, EFCAB14, EFR3A, EHBP1, EID2B, EIF1, EIF2AK2, EIF2AK4, EIF4A1, EIF4EBP1, EIF4G3, ELOVL6, ELP5, ELP6, ENAH, ENKD1, EOGT, EPM2AIP1, ERAP2, ERH, ERO1A, ERP29, ETS1, EVI5, EVI5L, EXO5, EXOSC1, EYA1, F8A1, FAHD2B, FAM117B, FAM120AOS, FAM177A1, FAM20B, FAM217B, FAM234B, FAM241B, FAM24B, FAM53A, FANCE, FANCG, FAR1, FARS2, FARSB, FASN, FAT1, FBN2, FBXL15, FBXO17, FBXO2, FBXO22, FBXO3, FBXO30, FBXO31, FBXO32, FBXO4, FBXO6, FBXW4, FBXW5, FCAR, FDFT1, FDX2, FEM1C, FGD3, FHIP2A, FHL2, FIP1L1, FKBP14, FKBP5, FKTN, FLCN, FLOT1, FMC1, FNBP1L, FNBP4, FOXO3, FRYL, FUBP3, FXR1, FZD3, G3BP2, G6PD, GABPA, GABPB2, GALK1, GALNT3, GALT, GAMT, GBE1, GCN1, GDPD3, GFPT2, GGA1, GINS2, GJC1, GLIS3, GMEB2, GNA15, GNAI3, GPM6B, GPRIN2, GPS1, GPS2, GPT2, GRIPAP1, GRSF1, GRTP1, GSDMD, GSS, GSTK1, GSTZ1, GTF2F1, GTF2IRD2B, GTPBP2, GXYLT1, H1-0, HAUS4, HAUS8, HAX1, HDDC3, HEATR1, HECTD1, HELZ, HERC4, HERPUD1, HES6, HEXIM2, HFE, HIF1A, HINT2, HIPK2, HIRIP3, HK2, HLA-A, HLA-B, HLA-F, HMGB3, HMGCL, HMGCR, HNRNPA1, HNRNPA2B1, HNRNPH1, HNRNPH2, HNRNPH3, HNRNPK, HNRNPR, HNRNPU, HOOK2, HOXB7, HSD17B1, HSD17B4, HSD17B7, HSD17B8, HSP90AA1, HSP90AB1, HSP90B1, HSPA1A, HSPA1B, HSPA5, HSPA8, HSPE1, HSPH1, HYCC2, HYPK, IARS1, IBTK, ICA1, ICMT, IDH2, IDI1, IDNK, IFFO1, IFI27, IFI27L2, IFI35, IFI6, IFRD1, IFT27, IFT43, IFT46, IGIP, IL10, IL17RD, IL18, IMP4, INIP, INKA1, INPP5J, INSIG1, INTS12, IPO7, IQCC, IRF7, IRS1, IRX2, ISG15, ITFG2, ITGAE, ITGAV, ITGB1, ITIH5, IVNS1ABP, JHY, JOSD1, KANSL2, KATNAL1, KCNG1, KCNH6, KCNJ2, KCTD12, KCTD13, KDF1, KHDC1, KIF11, KIF14, KIF20A, KIF20B, KIF5B, KIFC1, KLC3, KLF11, KLF2, KLF9, KLHDC9, KLHL24, KLHL8, KMT2E, KNTC1, KPNA3, KRAS, KRCC1, KRT10, KRTCAP2, LACTB, LAMA5, LAMP3, LARP4, LARP6, LBR, LCMT1, LCOR, LDHA, LDLR, LEMD2, LEP, LETMD1, LGALS7, LGTN, LIG1, LILRB1, LILRB3, LIMCH1, LMCD1, LMO4, LMOD3, LMTK3, LNPK, LONP1, LPAR1, LPAR2, LPIN1, LPP, LPXN, LRBA, LRP8, LRRC28, LRRC45, LRRFIP1, LRTOMT, LSS, LTAP1, LYL1, LYRM4, MACF1, MACROD1, MACROH2A2, MAD1L1, MAD2L2, MAGT1, MAP2K4, MAP3K2, MAP3K20, MAP4K3, MAPK1IP1L, MAPKAPK5, MARCKSL1, MARVELD2, MBD4, MBNL1, MBNL2, MBTD1, MCM8, MCMDC2, MDP1, MED10, MED19, MED22, MED27, MED30, MESP1, METTL21A, METTL22, METTL25B, MGMT, MGST1, MIB2, MIER1, MIF4GD, MIGA1, MIIP, MINDY1, MKLN1, MMD, MMP28, MN1, MND1, MNS1, MOB4, MON2, MORN4, MPDZ, MPHOSPH9, MPLKIP, MPPE1, MRFAP1L1, MRPL2, MRPL38, MRPL46, MRPL55, MRPS11, MRPS18A, MRPS6, MSH3, MSLN, MSMO1, MSN, MSRB2, MT1F, MT1X, MTAP, MTHFD1L, MTHFD2, MTMR9, MTREX, MTX3, MUS81, MUTYH, MYCBP2, MYG1, MYH10, MYO9A, MYOF, N4BP2, NAA10, NAA25, NABP2, NAIF1, NAT9, NCAPH2, NCBP2, NCCRP1, NDUFAF2, NDUFS8, NEURL2, NFE2L1, NFIB, NFKBIB, NGF, NIN, NIPBL, NKIRAS2, NKTR, NLRP8, NLRX1, NME6, NMRAL1, NNMT, NOP53, NOSIP, NOXA1, NQO1, NR2C2AP, NRP1, NSDHL, NSMCE1, NSUN5, NTF3, NUBPL, NUDT14, NUDT18, NUP62CL, NUPR1, NXT1, OAS2, OAS3, OASL, OCIAD1, OGA, OGFR, OGT, OPA1, ORAI1, ORC6, OSBPL9, OTUD4, OXLD1, P2RX4, P4HTM, PABIR2, PACS2, PAFAH1B1, PAK1, PAK2, PAN3, PANK1, PAPOLA, PARD6A, PARP14, PARP3, PAXBP1, PAXX, PCBD1, PCDHB9, PCK2, PCLAF, PCM1, PCYOX1, PDCD2, PDCD4, PDCD7, PDE4C, PEA15, PELI3, PEMT, PEX11B, PEX16, PGAM1, PGLS, PGM3, PHACTR2, PHF1, PHGDH, PHIP, PHLDA3, PHLDB2, PHYH, PIAS1, PIDD1, PIGP, PIGQ, PIGV, PIK3C2A, PIK3R1, PIP4K2B, PJA2, PKMYT1, PKN1, PLA2G2D, PLAAT4, PLCD1, PLEC, PLEKHA1, PLEKHF1, PLEKHG3, PLEKHG4, PLEKHM2, PLK4, PLOD2, PNKP, PNPO, PNPT1, POFUT1, POGLUT3, POLB, POLD4, POLE3, POLQ, POLR1D, POLR1H, POLR2B, POLR3C, PPA2, PPCS, PPDPF, PPIE, PPM1F, PPM1M, PPOX, PPP1R16B, PPP1R35, PPP1R3F, PPP2R3B, PPTC7, PPWD1, PQBP1, PRADC1, PRDM13, PRDX1, PRDX3, PRELID3A, PRIM1, PRKAA1, PRKAB1, PRKCZ, PRKDC, PRKRIP1, PRMT1, PRMT2, PRODH, PRRC2C, PRRG2, PRSS16, PRSS23, PSAT1, PSMA1, PSMC2, PSMD1, PSMD12, PSME4, PSMG3, PSPH, PTBP3, PTEN, PTGR1, PTGR2, PTP4A1, PTP4A2, PTPN11, PUM1, PURB, PWWP2B, PXDN, PXMP2, PYCARD, PYCR1, PYCR2, RAB22A, RAB24, RAB2B, RAB32, RAB3IL1, RAB8B, RABEPK, RABGGTA, RAD21, RAD23A, RAD23B, RAD51AP1, RAD51D, RALY, RAP1GAP, RAPGEF6, RARS1, RASA1, RASSF1, RAX2, RB1, RBCK1, RBM10, RBM12, RBM14, RBM33, RBMS1, RCOR2, RDM1, RDX, REEP5, RELL2, RER1, RFC2, RFNG, RHBDL2, RHOQ, RING1, RMND5B, RNASEH2A, RNF121, RNF135, RNF38, RNF41, RNH1, RO60, ROCK2, ROGDI, RPL12, RPL36, RPL36AL, RPL39L, RPL7L1, RPL9, RPLP1, RPP21, RPP25L, RPS23, RPS24, RPS29, RPS6KB1, RPUSD3, RRP8, RSL24D1, RSRP1, RTL8A, RUSF1, S100A9, SC5D, SCD, SCNM1, SCYL1, SDCBP, SDHAF1, SDR42E1, SDSL, SEC24B, SECISBP2L, SELENOI, SEMA3E, SEMA4D, SENP6, SERBP1, SESN2, SESTD1, SETD2, SETD4, SF3B1, SGF29, SGSM3, SH3GLB2, SHCBP1, SHLD1, SHMT2, SHROOM4, SIL1, SIRT5, SIX4, SKIC3, SLC12A2, SLC16A12, SLC16A3, SLC1A4, SLC1A5, SLC22A15, SLC25A19, SLC25A20, SLC25A25, SLC25A42, SLC25A51, SLC30A5, SLC30A7, SLC35E1, SLC35H1, SLC38A1, SLC38A2, SLC3A2, SLC41A3, SLC44A4, SLC4A5, SLC4A7, SLC50A1, SLC6A9, SLC7A1, SLC7A6, SLC7A7, SLF2, SLX1A, SLX1B, SMAD5, SMAGP, SMARCA1, SMARCA5, SMARCB1, SMC3, SMCO4, SMDT1, SMG1, SMG5, SMIM19, SMUG1, SMYD4, SNAPC1, SNTA1, SNX11, SNX15, SNX2, SOCS4, SON, SORBS2, SOWAHC, SP110, SPAST, SPATA20, SPC25, SPEN, SPIRE2, SPSB2, SPTLC1, SQLE, SRC, SREBF1, SRGN, SRP54, SRSF2, SRSF4, SSNA1, SSTR2, ST3GAL4, ST6GALNAC2, STAMBP, STAP2, STARD10, STARD13, STC2, STK35, STOML1, STRN3, STT3B, STX10, STYXL1, SUGP1, SULT1A1, SULT1A3, SULT2B1, SURF1, SURF2, SUZ12, SYBU, SYNCRIP, SYNJ2BP, SYT8, SYTL1, TACO1, TADA3, TAGLN, TANGO2, TBC1D16, TBC1D32, TBL1XR1, TCAF1, TCEA2, TCEA3, TCF25, TCP1, TCTA, TDP1, TDRD1, TEAD4, TEDC2, TESK1, TEX264, TFPI, TFPT, TFRC, THAP7, THUMPD1, THY1, TIA1, TIMM10, TIMM44, TIMP1, TINF2, TLN1, TM4SF1, TM9SF3, TMED10, TMEM106C, TMEM116, TMEM123, TMEM125, TMEM17, TMEM181, TMEM191B, TMEM203, TMEM218, TMEM219, TMEM245, TMEM267, TMEM268, TMEM41B, TMEM42, TMEM62, TMEM79, TNFRSF12A, TNFRSF14, TNFSF14, TNFSF15, TNRC6A, TNRC6B, TOMM20, TOP1MT, TOP2B, TOP6BL, TOPBP1, TP53I13, TPD52L1, TPR, TRAPPC6A, TRAPPC8, TRIB2, TRIM13, TRIM26, TRIM33, TRIM39, TRIM68, TRIOBP, TRMT61A, TSC22D3, TSEN54, TSLIG3C, TSNAX, TSPO, TSSC4, TST, TTC3, TUBB3, TUFT1, TULP4, TXNIP, TXNRD1, U2AF1L4, UAP1L1, UBAP1, UBE2D3, UBE2N, UBIAD1, UBL4A, UBR5, UBXN1, UBXN11, UGCG, UGDH, UQCC2, USF2, USO1, USP14, USP24, USP3, USP34, USP48, USP49, USP9X, VAMP3, VCPIP1, VGLL1, VIPAS39, VPS13A, VPS28, VPS37D, VPS41, VPS4A, VPS72, VPS9D1, WAPL, WARS1, WASHC3, WDFY1, WDR13, WDR26, WDR36, WDR54, WDR74, WDR83, WEE1, WHR1, WNK1, WRAP73, WTIP, WWP1, XBP1, XPNPEP3, XPO1, XPO4, XRCC1, XRCC2, XRCC3, XRN1, XTBD1, YARS1, YDJC, YES1, YIF1A, YJU2B, YME1L1, YOD1, YRDC, YTHDF3, ZBTB17, ZBTB33, ZBTB48, ZC3HAV1, ZCWPW1, ZDHHC1, ZFAND1, ZFAND2A, ZFAND2B, ZFAND5, ZFP36L2, ZFPL1, ZFYVE19, ZMAT3, ZMAT5, ZMIZ1, ZMYM4, ZMYND15, ZNF106, ZNF133, ZNF14, ZNF146, ZNF185, ZNF213, ZNF223, ZNF234, ZNF260, ZNF281, ZNF33B, ZNF394, ZNF410, ZNF430, ZNF483, ZNF486, ZNF517, ZNF524, ZNF549, ZNF577, ZNF585A, ZNF593, ZNF598, ZNF627, ZNF652, ZNF672, ZNF682, ZNF688, ZNF69, ZNF76, ZNF775, ZNF786, ZNF821, ZNHIT2, ZNHIT3, ZSCAN18, ZYG11B
Column: pone.0178865.s013.xlsx-Exclusive_shPTEN_probes-Symbol
Caption: (713 up-regulated, 682 down-regulated). The complete lists of exclusive DEGs are reported in See S7–**S9**  List of exclusive DEGs in BEAS-shPTEN cells.(XLSX)  Click here for additional data file

Genes (42): ACOX2, ATP5MC1, CA9, CFB, CKB, CLEC2D, COPG2, CPA4, CTSC, CTSZ, CYP4X1, DIPK1B, EEF1A2, EMP1, FSTL1, GPRC5C, GRAMD2A, IGFL1, KLHL29, KLK5, KRT16, KRT80, LCE1B, LCN15, LHX3, LOX, METRNL, MGAT4B, MPC1, NISCH, NRCAM, OLR1, PDE5A, PID1, RBP7, RPS7, SERPINA3, SERPINE2, STAT2, TAF15, TGFBR2, WDR19
Column: pone.0178865.s011.xlsx-Exclusive_E17K_probes-Symbol
Caption: (713 up-regulated, 682 down-regulated). The complete lists of exclusive DEGs are reported in See **S7**  List of exclusive DEGs in BEAS-AKT1-E17K cells.(XLSX)  Click here for additional data file

Genes (80): ACTN1, ANXA1, APP, CAMK2N1, CARD10, CCND2, CD44, CDCA5, CDH1, CDK2, CDKN1C, CDKN2A, CDKN2C, CMIP, CXCR4, DLL1, DUSP6, EDN1, EPCAM, EPHA1, EPHB6, ERCC1, F2RL1, F3, FEN1, FOS, FOSB, FOSL1, FOXA1, GLDC, GNL3, HAS3, HES1, HMGA1, HMOX1, IGFBP2, IKBKG, IL1A, IL1B, IL6, INPP4B, IRF6, ITGB4, JUNB, JUP, KEAP1, KLF6, KRT19, LIMA1, MCM7, MCRS1, MECOM, MST1R, MYC, NDRG1, PDGFC, PMEPA1, PRDX2, PRPF6, PTGS2, RASSF1, RNF5, SERPINB2, SERPINB5, SERPINE1, SFN, SLC7A5, SOX9, SPHK1, SSB, STEAP3, STK26, TACC2, TACSTD2, TGFA, TIMP4, TNC, TNFAIP3, TP63, ZFP36
Column: pone.0178865.s014.xlsx-CELL_PROLIF_PI3K__EXC_DEGs-2000-2016_QIAGEN_All_rights_reserved
Caption: Invasion of cells and 9 in the BioFunction Migration of tumour cell lines (see **S10 File**)  List of exclusive DEGs that enrich Cell proliferation, Invasion and Migration Biofunctions of tumour cell lines in BEAS-PIK3CA-E545K cells.(XLSX)  Click here for additional data file

Genes (54): ADRB2, ANXA1, APP, CARD10, CD44, CDH1, CDKN2A, CXCR4, DDR1, DUSP6, EDN1, EPCAM, EPHB6, FBLIM1, FBLN1, FBLN5, FOS, FOSL1, FOXA1, FXYD5, HAS3, HMGA1, HMOX1, IGFBP2, IL1B, IL6, IRF6, ITGB4, JUNB, JUP, KEAP1, KLF6, KRT19, LAMB3, LIMA1, MST1R, MYC, NDRG1, PLAAT3, PTGS2, RASSF1, S100A14, SERPINB5, SERPINE1, SFN, SFRP1, SNAI2, SOX9, SPHK1, SPHK2, TGFA, TIMP4, TNC, TP63
Column: pone.0178865.s014.xlsx-INVASION_PI3K_EXC_DEGs-2000-2016_QIAGEN_All_rights_reserved

Genes (51): ADRB2, ANXA1, APP, ARHGDIB, CARD10, CD44, CDH1, CDKN2A, CXCR4, EDN1, F2RL1, F3, FBLIM1, FBLN5, FOSL1, FOXA1, GRINA, HAS3, HMOX1, IGFBP2, IL1A, IL1B, IL6, ITGB4, JUP, KEAP1, KLF6, KRT19, LAMA3, LAMB3, LAMC2, MST1R, MYC, MYH9, NDRG1, PAK6, PRDX2, PRKD1, PTGS2, RASSF1, SDC1, SERPINE1, SFN, SNAI2, SOX9, SPHK1, SPHK2, TACSTD2, TGFA, TNC, TP63
Column: pone.0178865.s014.xlsx-MIGRATION_PI3K_EXC_DEGs-2000-2016_QIAGEN_All_rights_reserved

Genes (91): ACTG1, ADGRG1, ADIRF, ANGPT1, ARHGEF35, ARPC3, BIK, CAMK2B, CCN1, CDH3, CENPM, CFAP251, CLDN7, CLMB, CPVL, CRB3, CST6, CYBA, CYBRD1, DMKN, EFEMP1, EGR1, ELF3, ELMO3, FADS2, FERMT2, FEZ1, FGB, FGFBP1, FGG, FOXO1, FSD1, GAS1, GOLGA8B, GSTO2, HEG1, HNRNPA3, IGFBP7, IL20RB, IRF9, JUN, KCNJ16, KITLG, KPNA2, KRT23, LAD1, LBH, LIN7B, LPL, MAOA, MAP1LC3A, MAPK13, MID1, MT1A, MT2A, MXD3, MYLIP, NIBAN1, NPR3, OSR1, OVOL2, PDE4D, PLPP3, POLR1D, PRR5, PRSS8, RAB17, RAB25, RAB38, RABL6, RBP1, RHOBTB3, RHOD, RP9, RRM2, SLC16A14, SLC2A9, SPATS2L, SPINT2, ST14, STOM, SVEP1, SYK, TAX1BP1, TGFBR3, THBS1, TMEM158, TMTC1, TPD52L1, TXNRD1, ZNF462
Column: pone.0178865.s008.xlsx-S4_txt-Symbol
Caption: down-regulated and 1 discordant were common between BEAS-AKT1-E17K and BEAS-shPTEN cells (Fig 1B). See **S4**  List of common DEGs between BEAS-PIK3CA-E545K and BEAS-shPTEN cells.(XLSX)  Click here for additional data file

Genes (310): ABCC3, ABTB3, ACBD7, ACOT1, ACOT2, ACTN1, ADORA1, ADRB2, AFAP1L2, AHNAK2, AKIP1, ALDH3B1, ALKBH7, ALYREF, ANXA1, ANXA8, APOBEC3B, APP, ARHGDIB, ARHGEF3, ARMCX1, ARPC5, ATG4B, AXIN2, BEX1, BEX3, BGN, BHLHE40, BICD2, BNC1, BOLA2, BST2, C1QL1, C1QTNF5, C1S, C1orf116, C1orf198, CAMK1, CAMK2N1, CAP2, CARD10, CCDC106, CCND2, CCNF, CCT7, CD1D, CD44, CD99L2, CDC25C, CDC50B, CDCA3, CDCA5, CDH1, CDK2, CDKN1C, CDKN2A, CDKN2C, CDS1, CFD, CHST15, CLDN1, CMIP, CNTFR, CNTNAP1, COBLL1, COL17A1, COL7A1, CXCR4, CYBRD1, DBP, DDR1, DDX10, DDX18, DLL1, DMBT1, DPP7, DSG3, DSP, DUSP6, E2F2, EBNA1BP2, EDN1, EFHD1, EIF2A, ELOA, EMP3, EPB41L5, EPCAM, EPHA1, EPHB6, ERCC1, ETFB, EXT1, F2RL1, F3, FASTK, FAT2, FBLIM1, FBLN1, FBLN5, FEN1, FERMT1, FHOD3, FLVCR2, FOS, FOSB, FOSL1, FOXA1, FOXA2, FOXD1, FRAT2, FXYD5, GADD45B, GCHFR, GJB3, GLDC, GNL2, GNL3, GOLGA5, GOT1, GPATCH4, GPNMB, GPR162, GPX3, GRINA, GSE1, GYPC, HAS3, HCFC1R1, HES1, HES2, HMBS, HMGA1, HMOX1, HOOK1, HS1BP3, HSPA4, IGFBP2, IKBKG, IL1A, IL1B, IL6, INPP4B, IRF6, IRX3, ITGB2, ITGB4, JAG2, JUNB, JUP, KCNK6, KEAP1, KLF6, KRT19, KRT5, KYNU, LAGE3, LAMA3, LAMB3, LAMC2, LBH, LIMA1, LIPG, LRATD2, LYAR, MAD2L1BP, MAL2, MAP2, MAP7, MBP, MCM7, MCRS1, MECOM, MED16, MED24, MFGE8, MGARP, MKX, MLXIPL, MOCS1, MPDU1, MPZL2, MRPL54, MST1R, MT1G, MXRA7, MYC, MYH9, MYO1D, NAPRT, NDRG1, NFKBIZ, NLGN2, NOL8, OGG1, OIP5, PAK6, PALM, PCDH18, PCSK1N, PDGFC, PDGFRL, PDLIM7, PHACTR3, PHF3, PLAAT3, PLCH2, PMEPA1, PMP22, PNISR, PNN, PPP1R14C, PPP3R1, PRDX2, PRKD1, PROM2, PROS1, PRPF6, PRRT3, PSMB8, PSMC4, PSRC1, PTGS2, RAC2, RADX, RAI14, RASIP1, RASSF1, RBM4, RBPMS2, RGMA, RGS2, RIPPLY3, RNF5, ROR2, RRAGD, RRBP1, RSL1D1, RTL8C, S100A14, SACK1H, SDC1, SDCBP2, SEC14L2, SERINC2, SERPINB2, SERPINB5, SERPINE1, SFN, SFRP1, SGPP2, SH2D3A, SH3KBP1, SH3PXD2A, SH3RF2, SIX5, SLC16A5, SLC1A3, SLC39A3, SLC47A1, SLC7A5, SMPDL3A, SNAI2, SNCA, SNRPN, SNTB1, SNURF, SOX15, SOX7, SOX9, SPA17, SPHK1, SPHK2, SPRY4, SPTSSA, SRPX2, SSB, STEAP3, STK26, STOM, STX11, SURF6, SV2A, SYTL2, TACC2, TACSTD2, TAX1BP1, TCF20, TGFA, TIMP4, TLE2, TMEM40, TNC, TNFAIP3, TNIP1, TNNI2, TP63, TPM2, TRIB1, TRIP11, TRMT112, TSPAN3, TUBB2B, U2SURP, UBB, UTP14A, WDR1, ZFP36, ZMYND8, ZNF750
Column: pone.0178865.s012.xlsx-Exclusive_PIK3CA_probes-Symbol
Caption: List of exclusive DEGs in BEAS-PIK3CA-E545K cells.(XLSX)  Click here for additional data file

Paper: PMC5491004 (part 1 of 2)
